Paper: PMC4965170
Source: Rummagene, which extracts columns of genes from supplementary tables. Genes are given as human symbols even where the study used another organism, and not in the table's order.

Column: pone.0158101.s008.xlsx-table_S6-Unnamed_1
Caption: ≥2 (S6 Table) and 865 transcripts were downregulated with a fold change of ≤-2 (**S7 Table**)  Downregulated transcripts.(XLSX)  Click here for additional data file
Genes (675): STBD1, SEMA3A, CYP4B1, ACSL1, GDPD5, SH3RF2, HDHD3, MLXIPL, LDHD, LPL, MTARC1, PDXK, TBC1D17, PRRT2, SLC19A3, SLC25A20, AKR1C2, ANGPTL4, GCSH, STX11, TST, MAOA, MAST4, DLEC1, CYP4F12, TSPAN15, DMTN, PLEKHG6, PKHD1, GLYCTK, UCP2, FGFBP2, SLC1A3, BHMT2, PDE8A, AR, CLIP4, WDR74, EPB41L1, ABHD15, PLAAT5, LGALS3BP, CYB5A, RETSAT, MCM8, TRIM8, IL10, NFRKB, PRPH, ALDH1L1, TARDBP, LMOD1, PHYHD1, NECAB3, FAM156A, CLDND2, RNF150, TESK1, ZNF541, SLC17A7, ZNF285, SLC25A18, GCLM, ACO1, ADAMTSL4, NUDT14, STAT5A, GPRC5C, ACSM5, DGAT2, SLC6A16, FAAH, ABCC6, ICA1L, CBS, TLR5, CABLES1, EFHD1, RRAS, SCN9A, ARHGAP20, MYOM1, LUC7L3, PHKG1, KAT2A, MMD, GYG2, PHACTR3, APCDD1, GPC3, TNS2, CES1, C19orf12, CPT1B, FAM184A, SEC14L5, CORO6, APOC1, LCAT, NOL3, MCRIP2, TMEM37, PISD, PON3, GNRH2, ACY1, TLE1, SCD, DNAJC30, PHGDH, GSDMB, ADRA2A, MYO1C, DAPK2, GABBR1, ERV3-1, MYL5, ASPH, CDKN2C, ADORA1, MGST1, VIT, LIPE, PC, OPLAH, LAIR1, CTIF, BNIP3, BTC, ATXN1L, SLC27A1, DACT2, MARCO, SPMIP6, TMOD1, ESYT1, ALDH3A2, ECHDC3, FLYWCH1, ELOVL5, HOGA1, MSTO1, BOK, SCNN1D, NR1H3, ADCY6, STRADB, ZBTB16, ST3GAL3, AMT, RBPMS2, CLU, SELENBP1, C6, TPRG1, HSPB7, ANGPT1, PLEKHO2, FMO2, PML, ASS1, MKNK2, CA3, CCDC69, SPTBN1, RRAS2, WFS1, PDE3B, RASD1, TIMP4, SORT1, ACO2, FHL1, ENOSF1, RASSF4, PDK2, DIDO1, ATP9A, EPHX2, NPY5R, RGCC, FOXH1, PBX4, FAM89A, NEDD4L, ZNF385B, TJP2, D2HGDH, ATF5, DHCR24, NSUN5, NNAT, GGA3, ALDH2, LETMD1, ECHDC1, ECHS1, CLCNKA, BAIAP2L2, TATDN3, OSGIN1, IL17RD, ST3GAL6, ACSS2, FAXDC2, THRA, PHYH, SELENOO, RANBP3L, SNX10, PRKCD, RTN1, CAST, DCXR, NMB, CADM3, GPT2, PEMT, MAN2A2, SULT1A2, MAST3, DGAT1, CHRDL1, FASN, KLF15, PLA2G2D, TNFAIP2, IRF5, GLYAT, S100A1, SLC29A1, FGF2, ABCA7, GLDN, LEP, RREB1, PEX19, EDNRB, TM7SF2, GPIHBP1, DMPK, SLC25A1, EHHADH, KCNB1, KLB, CKB, CD151, GATB, CAMK1, SLC29A4, MARK1, CDKN2B, ADH1C, SLC5A6, ORMDL3, GPAM, CTF1, MRAS, CA4, MPST, ACOT2, GRB14, LAT, ACACB, MME, PIDD1, ADIRF, AOC3, PTGER3, EPB41L4B, RASA3, ARK2C, SLC7A6, PENK, PPP1R12C, PDE1B, EIF1AY, ACYP2, SHMT1, KANK1, SLC25A16, CIDEC, GLI4, ZNF514, RASL11A, FABP4, PLD6, AQP7, TPPP, KCNIP2, CITED4, HCAR1, IRX6, RBM14, SCIN, PCED1B, MAPK10, ATP6V0E2, ARL17A, EXD3, SREBF1, GPD1, TMEM100, BTBD6, C3, SULT1A1, NGDN, CRYGS, NMNAT3, CALCOCO1, MUC20, MRPL38, ACAP1, C1orf115, COX14, MSH3, FAH, QDPR, CHCHD10, PNPLA2, PJA1, HSDL2, CEBPB, FFAR4, LENG8, PPP1R14A, RHOXF1, PGM1, CRYAB, PLIN4, PTPRF, CACNA1I, PCK1, PLCD4, PTGDR, ICA1, NQO1, CORO2B, PPP1R16A, PPARG, FXYD1, DHCR7, HSPB2, MAN2C1, CKMT2, LGI4, P2RX1, SLC1A5, SOX8, ACP6, ZNF589, PNPLA7, ZNF223, ITGA7, GPT, ALDH5A1, PPP1R1B, NAALAD2, CLEC3B, CLSTN2, AACS, MRE11, REEP6, ACOT4, CFLAR, GOLGA8B, H2BC21, ACADL, AKAP12, ADHFE1, TEKT3, PYGL, FREM1, ANKRD20A1, FSTL3, CIB2, G0S2, LYVE1, IDH1, PLA2G4B, VLDLR, LAG3, PLCE1, ECH1, PLIN1, ADIPOR2, F10, RGS22, EPHX1, MYO16, CEBPA, GCHFR, TRPV1, FZD4, HDC, MRAP, KCNA5, ATP5MK, HSPB8, YBX2, SPN, TUBA3E, CALB2, LRP1B, INKA2, MTARC2, ABCA9, GYS1, CAT, MAPT, AIFM2, HOXA6, LRCH4, HSPA12A, PGA5, ACADVL, H2AC6, GPX4, MESP1, ETFB, ARHGEF6, AVP, PNCK, UCHL1, FCGBP, EIF4EBP2, SLC25A10, PGA3, KCNAB1, ALDH4A1, PCYOX1, WNT11, F11R, LAMB3, CYP46A1, MCCC1, CCDC146, HYI, ANKDD1A, MDH1, LMO3, ATP2B4, CSAD, PRMT2IP, HADH, PFKFB3, TSPAN3, PDE8B, EGFLAM, ASPA, HEPACAM, ADH1A, OGT, RBPMS, CD36, AADAC, AOX1, RBP4, PLEKHJ1, SCARB1, FUOM, EPHB6, SORBS1, PILRB, ABCA6, LGALS12, CDO1, GABRE, BCL2, ISL1, TLN2, ANKZF1, SLC4A5, LAIR2, ME1, ATXN2L, OAS1, DENND2D, BMP5, PFKFB1, ANKRD36B, TBC1D24, AAMDC, KLHDC9, PDK4, SCRN2, GSTM2, SOD3, GPX3, EEPD1, DHDDS, APOE, ABCC3, SNN, GPBAR1, DMD, DHRS3, PGD, SEMA3E, ITIH5, ECHDC2, NFIA, YWHAG, CPAMD8, CS, PPP1R1A, OSR1, TECR, PTGES, TNFSF14, PRKAG2, ZNF91, ADIPOQ, TMC6, MTHFD1, INF2, CDRT4, GHR, COCH, MYO7A, RAX2, COQ8A, CAPS, BLCAP, CSF1, FRMD4A, SLC7A10, FAM13A, PECR, TMEM131L, RNASE4, FAM241B, ROBO3, AKR1C4, NOXA1, EPB42, TKT, TRARG1, APMAP, GSN, IVD, TTLL3, SNCG, TNS1, TF, GSTM1, PKNOX2, ZNF219, RSPO3, ABHD14B, ALDH6A1, KLHL21, TMEM135, ATP1A2, ADSS1, TCTA, TMEM94, HILPDA, FAM131C, CDC42EP4, ZNF385A, HOOK2, PYGO2, THRSP, NRBP2, SEMA3G, BEST1, HACD2, SIN3B, CHKA, ACADS, ADAP1, MOGAT1, PPP2R1B, DNAH1, GSTM5, PPL, HRCT1, GRINA, ZNF76, XPNPEP2, HSD17B8, ATP8B4, CD300LG, GSTM4, MAOB, ADH1B, RPA4, CSF2RA, CYP26B1, ITPK1, HEBP2, GCDH, VIPR1, ABHD5, PLIN5, INHBB, ATOH8, MTURN, IGSF9B, ISCA2, SNTA1, SYNM, SMOC1, HSPB6, RARRES2, VKORC1L1, CNTFR, TMEM63A, RORB, TRIP10, PATE2, C1QTNF7, ITSN1, CD40, LDHB, C14orf180, PLCD1, HK2, PCOLCE2, CIDEA, ABHD3, SYNE3, PYROXD2, GPR37, ACCS, DHRS12, PHLDB1, PRXL2A, HAUS2, CPM, UBXN11, ALDOC, LBP, SYTL3, ANO3, PLAAT3, GCOM1, ELMOD3, TMEM50B, PKD1L2, HROB, AMY2A, ME3, CAPN3, APBB1IP, H1-2, ALPP, KLF8, LHX8, CENPV, PARP10, LAMA4, AGPAT2, DTX1, GDPD3, TCF7L1, HOXA5, PPP2R5A, CFD, TMEM143, MOCS1, SIK2, HSD11B1, TYRO3, SGCG, ABHD14A, ITGB1BP1, TMEM140, ACOT1, KIAA0408, TWIST2, RDH5, NOL12, MGLL

Column: pone.0158101.s011.xlsx-table_S9-Table_S10_IPA_top_upstream_analysis
Caption: IPA top upstream analysis.(XLSX)  Click here for additional data file
Genes (323): MAD2L2, IL6R, RFXAP, NFIX, KITLG, WWC1, VTN, CSF2, SOX4, FOXO4, UPF2, ULK1, NUPR1, PHF1, FBXW7, OBSCN, F2R, ADAM12, KDM6A, HDAC2, TBP, PCDH11Y, HDAC6, NHERF1, FN1, IRF3, SCUBE3, OGA, HIF1A, RUNX2, CXCL12, SPDEF, RPS6KB1, STAT3, IGF1, TSPYL5, TFAP4, IGFBP5, EPAS1, SOX11, SMARCD3, KRAS, TREM1, ZDHHC2, INS, BMI1, MRE11, ITCH, TOX4, EHF, FGF2, RBPJ, MAX, NEDD9, KDM5B, KRT14, TNFSF10, BCL6, SRC, F10, ROCK1, NR3C1, PRAME, FH, CYP2E1, PRKCD, PSEN1, PAF1, PRDM16, UBA1, SPP1, VEGFA, JUN, MXI1, SIRT1, ELK1, HRAS, CANX, HOXD10, ANXA2, DCAF1, SENP1, CBL, IL5, HAND2, SSH2, SERPINF1, UGT2B17, VHL, IKBKE, ENTPD5, IGFBP3, CCL5, PADI4, WT1, KLF4, MAPK9, RLIM, S100A4, ROR2, CLDN7, IDH2, FOXA1, RAD9A, ETV5, CREB3L1, ARTN, IL1B, SLC29A1, PDX1, SIN3B, DCLK1, SMAD3, NCAM1, FOXO3, ETS1, SMAD1, CTBP1, ZNF217, TAS1R3, SP3, ITGB3, SP1, ZFP91, ESR1, RXRG, TP63, PNN, EZH2, OSCAR, TGFBR2, TP73, COL18A1, IL13, SRF, HDAC3, KLF5, FANCD2, SELPLG, MYOCD, S100A6, FHL2, IL3, GH1, SDCBP, SMAD4, MITF, SBDS, TGFB3, MAPK1, ZFYVE16, NKX2-1, ITGA2, GRK2, SIN3A, WAC, HTATIP2, ITGB6, CEBPA, IGFBP2, LIPE, HES1, AGT, NFYA, UGCG, KLB, RAB1B, BDNF, DICER1, HDAC10, LGALS3, SLC5A8, DLL4, MAPK8, NCOR2, E2F1, ESRRA, CCND1, ERG, PDLIM2, SSRP1, MTOR, MIF, IL6, TMSB4X, SRY, MAPK3, TBXT, FOXP1, TGFB2, MAP3K7, AZGP1, TBX5, F7, SP7, AR, PTGS1, CXCL8, HNRNPA2B1, PPARG, HGF, SATB1, STAU1, EGF, NPC2, ITGAV, FABP2, PPARA, DNMT3B, CTNNB1, CD44, HAS2, ZNF451, NOS2, FGF16, SYVN1, HMGB1, NFE2L2, CD28, NRXN1, RAD21, CRTC2, NOTCH1, MAP2K1, CDKN2A, ACTG1, OSM, ATM, HNF4A, SMARCA4, MBD2, PRNP, AHR, A2M, USP19, CD24, SMC3, CRP, TGFB1, GATA4, SMARCA2, IDH1, SUPT16H, CLDN2, BMP2, RPTOR, AKT1, IFNL1, MIA, MAPKAP1, GLI1, RICTOR, NANOG, FOLR1, FOXC2, USP2, ERBB2, NCOA1, PAXIP1, HSF1, NEUROG1, HOXB9, ITGB1, C3AR1, DVL1, RPS6KA3, PLAUR, IFNG, EP300, RFXANK, HSPA5, PRKCE, EIF2AK2, RARA, AURKB, PURA, NELFA, UXT, TNF, TWIST2, HMOX1, MYC, HSD11B1, PGR, SREBF1, SNAI1, PPARGC1A, HEYL, ANGPT1, TAB1, TWIST1, TAC4, EZR, CHI3L1, EGR1, DEF6, TGM2, CIP2A, PTH, CCN5, WNT3A, SKI, NRG1, STAT1, BRD2, ROR1, UGT2B15, ERBIN, CARM1, PRKDC, DAB2IP, NAT8, TP53, SPI1, KMT2D, SEL1L, PRDM5, TRIM65, MNT, LRP1, MAF, SOD1, ERN1

Column: pone.0158101.s016.xlsx-Table_S14-Table_S15_Genes_from_iPINBPA_top_subnetwork; pone.0158101.s018.xlsx-Table_S16-Table_S17_Overlap_between_dmGWAS_5_and_iPINBPA_top_module
Caption: in bigger top modules with a default of 20% maximal overlap. The top module (**S15 Table**)  Genes from iPINBPA top subnetwork.(XLSX)  Click here for additional data file
Genes (848): PSMB3, HMGCS1, ADAM17, SNX1, ANK2, PHLPP1, VCP, PINK1, MAPK6, SENP2, TBK1, NDUFA13, GEMIN4, SP1, PTBP1, PLA2G4B, RPL21, CDC37, KANK1, MAP2K1, MAGOH, GALT, LAMA5, FER, ZNF700, PARP14, EIF5A, FANCG, NUDC, WDR5, STAT1, TWF2, RAC1, DERL2, NFYB, KIF5C, SOX18, SOX8, EMX2, ALOX5AP, ABCF3, RPS11, FANCL, ZNF451, LSM7, ACTR3, TP53BP2, SNUPN, COL14A1, TAF7, HOMER3, IL11RA, PRDX6, CUL9, ILF3, ARPC5, TRIM21, SMARCA2, ID1, ZNF239, EPS15, TOP2A, LY86, RNF41, SLC44A1, EEF1G, ROR2, LOX, CNTFR, PRKAG1, GTF2I, CRLF1, ZNF266, GRAP, PALB2, CSNK1G3, UTRN, ENC1, ARPC1B, RXRA, B3GAT3, NRIP1, CABLES1, SMAD7, FES, ADRB2, CTNNB1, HNRNPA1, SNRPD2, HK3, RPLP1, DLL1, ABCA7, HIF1A, KLF13, SLC4A5, MCL1, PSMC2, MTA2, CDK10, ASH2L, IARS1, CD9, ARRB1, CSE1L, FERMT2, DCTN3, TLE4, RAB25, AEBP2, CNOT2, TPT1, EEF1D, FBXW11, TSG101, PPP2R2B, PNN, HERC5, ARID1A, KLF6, CD46, EIF5, NDST2, RBPJ, ROCK2, UTP3, WRN, RPS6KA4, NR2C2, VCAM1, AHCTF1, CPSF3, TIMM23, SIX5, ACTA1, ZNF823, TRIM33, RYBP, HIPK2, UQCRB, UIMC1, COMP, SPARC, PGAM1, RPL10A, SETDB1, NEDD4, PTPRA, HOXC6, MED20, SRGAP2, SOSTDC1, SMYD3, RNF126, NOTCH4, TRIM23, EIF4G3, USP14, SAV1, GYS1, ZNF251, SBNO2, ALMS1, MYC, SLC38A2, COP1, MMP28, BRF2, ZNF324, SFRP4, CDK2, DLD, ZNF483, EIF3L, ABCB1, FIP1L1, POLR1H, RFWD3, FZD7, TCF4, B4GALT7, ARSB, SFN, RBM39, ITGA11, ZNF20, GPC1, TERF1, ERBB3, RUNX1, ELL, DDOST, CX3CR1, ADK, STK3, PRKAB1, MAPKAPK3, UBE2D4, ZNF564, PALLD, HNRNPC, BRPF3, RAP1B, ZC3HAV1, ATP2B4, DEK, CRADD, ZNF91, TIMM44, UBE2D3, EGR2, MEF2D, GRPEL2, ATP6V1B1, MIS12, ZNFX1, MED29, FYB1, SCIN, SMARCD1, TMF1, PAAF1, RPLP0, NCAPG2, TXNIP, MAFB, TAF5, USO1, DDX54, RPL24, MARCHF3, MRPL4, IRS1, IRF5, PDCD10, CDK5RAP2, CITED2, PPP3CC, SIN3A, RPL35, TCF12, IRF2BP1, ANGPT1, TAF1B, ABR, ATF4, ID3, TRIM27, SMAD3, HTRA1, UBE4B, NCOA4, MTPN, ADAM12, BLZF1, BRD7, CTCF, CBX5, NUDT21, BAX, RPS16, ZFP37, TRIM22, LPL, ABI2, SHC1, CDKN2D, ATP6V0D1, SLC44A2, PDLIM1, DCLRE1C, MME, EIF3E, MEIS2, PHLPP2, NCK2, HINT1, ATP6V1C1, OSR2, GTF2F2, RGL2, CSNK1G1, MED19, GABBR1, SRA1, WASL, P4HB, ARHGAP21, TWIST2, SLC22A5, FRS3, CCND1, ATP5F1D, TFG, DDX27, PTK2, SNX17, BAIAP2, YAF2, GTF2H4, RCC2, EARS2, RPS25, YWHAE, ALDOA, A2M, DVL2, GPX4, BRD3, MS4A2, SEC61B, INO80E, RBBP8, PPP2R5C, MDC1, ADNP, TWIST1, PDCD5, RBPMS, ITSN1, LAMB1, YEATS4, NRP1, TUBG1, HMG20B, POLR3GL, COL4A1, ELOC, ZNF26, ZBTB45, SLC38A1, SLC44A4, PPP1R13B, ZNF219, CAPN2, ZNF33B, PRKCE, TUBB, DVL3, BRWD1, JAG1, SAR1B, CAP1, EEF1B2, CREBBP, ATP5F1A, POLR1E, PRDX1, ITPA, CLNS1A, SRM, CX3CL1, SPTBN1, ZFPM2, UBE2L3, PPIC, TRIB2, MLLT10, APPL1, E2F5, CAMK2G, HLTF, TARDBP, RPL4, EIF2B5, NUMB, DNMT1, RRM1, IL17RD, CENPP, LNPEP, HNRNPA3, PPA1, CRTC1, SND1, NCOR2, ARPC1A, PLAU, UGCG, PPP1R2, PPP1R3D, MCM3AP, DAXX, RB1CC1, PRICKLE1, NTRK2, WTIP, AFF4, SRC, ARIH1, SOCS1, BMPR2, SDHB, PIP5K1C, TFDP1, KLHL21, KEAP1, SEMA4D, ACOX2, RARA, ARHGAP22, TALDO1, PUS1, CDC16, HMBOX1, RUVBL2, DDX10, GADD45B, PA2G4, ARL8B, CDKN2B, SEPTIN5, RPL41, ACTN1, GNG11, LIMA1, VEZT, SETD2, CHMP6, ZHX1, NUP133, MEIS3, SH2B1, ATP6V0A4, ARHGEF2, EXOSC10, ARPC4, ZNF559, EID2, RPS19, TRIM5, ZNF627, GADD45A, SEC23A, PSMD12, EPN1, ADCY7, POLR3A, LZTR1, NCOA7, SAP18, KRT8, ERF, ENY2, HDAC1, NFE2L2, COL6A1, DSP, STAT6, RDX, HSPA2, PLCE1, ZNF696, DDX31, MAP2K2, GLCE, CEBPZ, RPS21, DCUN1D3, SQSTM1, NKD2, UROS, TIRAP, PPP1R15A, SRPRA, TBL1XR1, ARPC3, HOXC4, WWP1, BMP4, DGCR8, TRIM32, RPS18, ZNF585A, CALCOCO1, DYNC1H1, TCEA2, CCNT2, TSC22D1, SPCS1, PDHB, RPLP2, ZNF763, EFEMP1, BIRC3, LSM3, GPS2, CKB, ITGB1, DAB2, ETS1, VTA1, MORF4L1, COX6C, APOBEC3G, WNT5B, ISYNA1, PHC1, PJA2, DPYSL2, RPS3, B2M, RPL27A, FBN1, OAZ1, LYZ, OAS3, SPHK2, CTSK, LPAR1, YEATS2, RPL13, PSMD7, PHF20, PCDHB4, ZNF69, NECTIN2, PABPC1, RPS6KA5, BTC, ZNF16, TRIM25, PLCB1, STK25, DAPK2, SH2B3, RAB7A, NRAS, PSMF1, EGLN2, TTC8, HLA-B, WASF2, CD93, KLF11, SEC61G, E2F2, RIGI, NOS3, RSPO3, COL3A1, SPEN, ATP6V1F, MSX1, ZNF263, CARS1, TANK, IGFBP7, ZNF177, OTUB1, CHKA, APOE, TADA3, SOX9, TSC1, TEAD2, INO80C, AMFR, TOPORS, PYGO2, AP1G1, RPS7, FRAT2, ATP5PO, KRT19, DLST, CHD7, CD14, BRD9, BIRC2, COX7C, NME4, NUP62, SPN, IGF2BP2, CRKL, TP53BP1, G3BP2, ADM, CAMLG, NUP153, AXIN2, IKZF4, GPR37, TFCP2L1, SSTR2, CPS1, TIMELESS, PFDN6, MGRN1, GNAQ, PODXL, CIC, ADAM9, NRBP1, IRF1, PLAGL2, TAF13, BCL2L1, EIF3J, SLIT2, SNAPC1, PBX2, PAFAH1B3, PCDHB2, BCL2L2, EIF3G, CKS1B, IFITM3, GNB5, ETFB, BOK, NCSTN, SMARCC2, DNAJB5, CCL2, XRN2, PSMD14, IFITM2, GRSF1, EIF2B4, NBN, MTA3, ZFP36, PBX1, TIMP2, GNG7, RPL19, MAPKAPK2, SYCE1, RPL11, PRPF19, NUP54, CLP1, PCGF2, SLTM, GNG5, TNC, FDPS, SDCCAG8, RGMA, PRPF4, BCLAF1, AGPAT1, HLA-A, PSMC3, CCT8, PPP2R5E, AFF3, RERE, ING3, UPF1, TAX1BP1, GADD45G, MACROH2A2, BBS4, SPCS2, HS3ST3A1, CD44, FLAD1, RPS26, DNM2, UROD, KPNA4, ZNF594, HSPG2, XPC, CASC3, NEK6, MRPL14, ISG20, AXIN1, HMGN1, ZNF473, U2AF2, BCL11A, IFIH1, TRIP4, DDX23, EID2B, COL4A2, IGF1, WEE1, ATF3, RGS19, IQGAP1, HOXB7, MED23, THBS1, ATP6V0E1, SNAPC2, THAP7, GYG1, ERH, RUNX1T1, SDC1, CD55, EXOC7, ACTR1A, PMPCB, TYK2, PFKM, COX8A, BCAR3, RPS6KA1, AGAP3, EXOSC1, TCIRG1, NAB1, IFITM1, PIK3R1, NFATC2IP, AKAP11, RRAGC, GATAD2A, VPS37B, CA4, BMP2, BRMS1L, ASXL1, CIDEC, PCBD2, CDC26, ASNS, MCCC1, GBP1, ZNF581, PTTG1, LOXL4, NCF4, HLA-DPB1, PRMT6, DMAP1, CYCS, HNRNPD, UBC, ATOH8, ZNF385A, EXT1, RPL22, ZNF415, POLD3, HMBS, RNF5, VEGFA, RGL1, CCNF, MAP4K4, OPTN, EFS, PAFAH1B1, LSM1, KMT5A, MTHFD2, ALOX5, SUPT5H, ARF3, CYFIP2, RPL28, RBBP5, DDX46, HLA-DPA1, SSR2, H2AC25, LSM5, ITGAV, KRT5, SRP19, PAK1, RIF1, POLR2L, MBD1, LEO1, NUP214, PREB, WNT2, NFKBIA, UPF3A, POLE, PNRC2, TNPO1, POLR2B, DTX1, PPP2R2D, RANBP1, GSK3B, GTF2E2, KIF5B, CSTF3, NR3C1, HCK, ZBTB9, KRT6A, LPXN, ITPKC, TCF7L2, RIPK1, APBB3, HSD17B4, MAZ, SRP68, ETFDH, SNRPA, SORBS3, AP2B1, MAP3K20, TRIM8, ASCC2, DOCK2, CREB3L2, CIB1, WWP2, BBS12, PBRM1, CAPZB, CDKN1A, RAE1, CTNNBIP1, ZBTB5, BAG4, ZNF212, ARID3A, ZNF76, ZBTB17, NUP37, SNAI2, GTF3C2, IGFBP4, ZFHX3, ZNF160, OAS2, ITPK1, CAD, BRMS1, ARHGDIA, TRAF6, FHL2, SGF29, RFC5, PFDN5, ZNF302, FKBP3, F2RL2, SMC4, LTBP4, SATB2, DDX21, EYA2

Column: pone.0158101.s014.xlsx-Table_S12-Unnamed_1
Caption: (actin) cytoskeleton. Other clusters concerned functions related to contraction, integrin, adhesion, and the ECM (**S13**)  Genes from dmGWAS top 5% modules.(XLSX)  Click here for additional data file
Genes (120): TIMP3, BNIP3, EBF1, ITGA10, CD46, SPP1, LAMC3, ACTG2, TIAM2, MBD2, MMP9, CREB1, MMP14, MYH9, MYH7, AXIN2, HCK, MYL2, GPX1, MYL9, CEBPA, BMI1, EPHX1, TDRD1, S100A1, ITGA8, ACTA1, MTHFR, MYOM2, CASP3, ITGB1, PYGL, TNC, IL10, SMOC2, PSAT1, ZNF423, MAL, NCK2, TNNT3, FERMT3, FHL2, CNN1, YWHAE, GPX4, MPST, ITGB2, ETS2, NCAM1, MYBPC1, ROCK2, LAMB3, RXRA, CD151, HOXA5, CSNK1G3, CKS1B, DLD, NFE2L2, HYAL2, ENO3, LILRA5, GSTM1, TNNC1, CBX2, FGR, RUNX1, PSMD12, TNNI2, GNG2, MYL3, GPC1, TWIST2, MEIS3, NME4, COL6A1, LAMB1, NOL3, CNTFR, IGF1, CDKN1A, COL14A1, MAFB, CD44, C5AR1, TEAD2, MYO19, RYBP, PCGF2, DES, ITGAX, BACH2, PGD, NEDD4L, CTH, TNNC2, TWIST1, COL24A1, TGM2, ZBTB16, SMOC1, RAB6A, CBS, LDHB, PGM1, PRMT1, ITGA2, SRM, ALDOA, GALT, ISG20, IGFBP4, RYR1, COL8A1, DST, GSTK1, CYP1B1, ITGA11, ADORA3, HLA-DPA1

Column: pone.0158101.s007.xlsx-table_S5-Unnamed_1
Caption: one or both sample sets. 782 transcripts were upregulated with a fold change ≥2 (**S6 Table**)  Upregulated transcripts.(XLSX)  Click here for additional data file
Genes (664): ITGA2, SYT11, RINL, SPOCK2, ITGA11, POSTN, PXYLP1, TNFAIP6, NIBAN1, IFNA8, FOLR3, ROR2, PPFIBP1, EYA2, FILIP1, COL6A2, RRBP1, APCDD1L, MAN1A1, PSD3, IPO7, MDK, SH3PXD2B, NEFH, MEX3B, TSPAN9, ARSB, MMP14, CTSK, EMILIN1, MAFB, SMO, GLYATL2, P4HA1, SEC23A, NKD2, MB21D2, CLEC3A, ARNT2, SLC35F5, LRRFIP2, ANKRD50, SH3PXD2A, ITGA10, PDE4B, FGF9, PRRX1, DPY19L1, IER5, TNFRSF12A, NPC1, FXYD6, SLC44A3, TFF3, LRRC4C, TIMP2, GOLM2, HNRNPH2, SLC39A6, DCHS1, PRR16, FAM43B, TRPM8, EML1, MOXD1, TGFB2, SATB2, TMED3, DKK3, GPSM2, FKBP9, SPARCL1, CNKSR3, C14orf132, SQLE, AMPH, CHN1, ANOS1, MARCKS, CHSY3, CACFD1, COL1A1, TSPAN13, SERPINH1, MEIS3, CNTNAP1, FRMD7, THBS3, RAB27A, THBS4, APP, QPCT, TSC22D1, PRUNE2, SOCS1, RAB23, KDELR3, GEM, TCIM, F2R, BLMH, DUSP1, CCDC136, TMEM98, HEG1, ELOVL4, EDIL3, CCN1, DNM3, CDC50B, EGR1, TMEM255B, LRCH2, P4HA2, GLT8D2, TNC, MTMR2, LZTS1, SLC7A8, CDKN1A, PARD6G, DENND1A, PDE7B, HIF1A, HMGB3, SEC24D, C1QTNF6, TUBB3, MYO19, TNFRSF6B, ID3, OAF, DAPK3, GNB5, GALNT10, CNIH3, TGFBI, HYAL2, ISM1, ANGPT2, ADAM23, RAB13, CDK14, ZCCHC14, TPM4, NLGN4X, GPX7, ANKRD37, MFAP2, CCDC3, CRY1, LPAR1, LAYN, TMED9, KIF5C, MYO1B, P3H2, IL32, TASP1, BACE2, KCNK1, CD109, GALNT1, CDK6, CDH3, NR1D2, LUM, ZEB1, PYCR1, ZNF365, COL5A1, NELL1, HLA-DRB5, HAPLN3, ST3GAL4, OGN, LRIG3, F2RL2, OCIAD2, SCARA3, MYO1D, SYNJ2, NBL1, SPATA18, COL16A1, FHOD3, PGM2L1, NAT14, COL6A1, CRABP2, IGF1, ANTXR1, ARHGAP1, ERP29, STON1, RIN2, FSCN1, ATP8B2, ABTB3, FKBP11, NPTX2, SLC6A9, SHROOM2, OSBPL10, SNX25, FGF18, MYDGF, GAS6, CENPP, AKAP13, SYNDIG1, TSHZ3, MAP1LC3C, AEN, AOPEP, CALU, RIT1, KIAA1549L, RHOJ, RASL11B, C1QTNF5, CBX5, MXRA5, SEL1L3, HS3ST3A1, SULF1, PDK3, FHL2, RUNX1, ADAMTS9, CKAP4, STK17B, PDE4D, ACTR3, ANGPTL7, EVI2A, LHFPL2, GADD45B, CILP2, WWC3, GUCY1A2, CPXM2, NBPF10, SMOX, BHLHE22, EDNRA, VEGFC, RGS16, SHISAL1, ZNF385D, LYPD6, MN1, CEP15, NCS1, DLX5, ZNF521, SLN, MAN2A1, NBPF20, P3H4, RAB31, TIAM2, PIEZO2, COL8A1, ABCB1, CLCC1, CTPS1, KIAA1217, RGS2, FBLN1, CCN2, MAGED1, GBP1, CRISPLD2, PLXDC2, MFAP3, CNN3, OSTC, HBEGF, TRO, FKBP2, SOCS5, NNMT, NLGN2, NMI, SLC2A3, SCARF2, PIM1, C2, PLAUR, SDC1, GJA1, PPIC, SRGAP3, DIO2, HLA-DPB1, GLIPR1, SUGCT, CDH11, RAVER2, COL8A2, COL12A1, TPM1, LRRN1, DTX3, UACA, NCAM1, KERA, AGPAT4, MSANTD3, ANO1, HOXB2, CMTM8, TES, FRMD6, MTHFD2, CLIP2, BGN, EFNB3, SPHK1, RARRES1, TSPAN5, SEPTIN6, CHST6, SLC16A3, CCDC71, TP53I3, SERPINI1, DNAJB11, MC1R, CASP3, MXD1, POPDC1, TMEM108, NUDT11, SLC44A1, MPZL2, P3H1, UNC5B, IER3, GOLM1, ABCC4, BCAS4, VANGL2, KCNMA1, MMP11, COL5A2, EPHB4, NHSL3, CTXN1, BASP1, SGCD, TMEM119, TOMM34, SFRP4, DPP4, GAR1, CEMIP, DACT3, FGD1, FBLN7, RFLNB, CMTM4, ADAM12, KREMEN1, PTGFRN, LAMB1, MAP1B, COL18A1, C1QTNF3, NEDD9, COL14A1, TLCD3A, SELE, OSBPL3, TAGLN2, PDPN, ITGA8, RHNO1, DUSP5, CDH2, CBFB, GLRB, EMID1, ZNF664, TRIM9, TSPAN2, DRAXIN, PDIA5, CPZ, RUNX2, DMRT2, SERPINE2, SLC7A5, OLFML2B, ZNF185, FZD1, LEF1, RCN3, SLC39A1, FHL3, EVC, COL6A3, NXN, RAI14, BTBD3, RORA, ARPC1B, BCAR1, DLG4, MYC, ARHGEF19, RAB11FIP5, TMEM200A, BEND6, CHPF, GUCY1A1, CLEC11A, CYTL1, FNDC1, RNF144A, FOXD1, OLFML3, PDLIM7, PPP1R3C, CRISPLD1, PALLD, NAP1L3, PPP2R2B, P3H3, ATL3, ING3, CHSY1, NTM, TMEM158, FBN2, CNPY4, PCDH7, LRRN2, FMO3, CTSZ, KDELR2, JUNB, MYOZ3, THY1, STX1A, TGFB3, CHODL, CMTM3, NREP, BAALC, CACNB3, TNFSF4, GCNT1, CTHRC1, LY96, PI16, CLEC2B, EVA1A, TCF12, HLA-DQA1, STMN2, NOX4, DACT1, FMOD, VOPP1, FZD8, MMRN1, LAPTM4B, CALD1, MALL, AK5, SLC25A15, FAP, ADAM19, GPR68, PTK7, FJX1, LAMP2, CAMK1D, ANGPTL2, GALNT18, SCD5, TCEAL7, PFKFB4, ARSK, COL9A2, MAP4K4, LBH, LHFPL6, ATP2A2, LRRC15, CHAD, THRA, CERCAM, PDLIM3, CHURC1, SCRG1, DOK4, PLEKHG1, TMEM132D, STARD5, KDM5B, FKBP10, KLK4, HEPH, PAPSS2, DEPTOR, RNF19B, ACVR1, KCNK2, TUBB2B, PTHLH, EPYC, SIX4, SMOC2, PTBP3, SPON2, OMD, LRRC17, FAM3C, TWSG1, HOXD11, CASK, MAGOH, RCAN1, GPR4, MRC2, CDC42EP5, TEAD4, PTPRK, GLIS3, SCN2B, CCPG1, EPHB3, MANF, RAB43, MMP2, IGLL1, THBS2, TNFRSF19, SFRP2, FRAS1, SLC41A2, COL11A1, ZBTB21, SOX4, SLC23A2, GADD45A, COL3A1, COL7A1, CNTN1, BAX, MMP23B, PRDX4, FAM180A, SLC39A14, FAM114A1, REEP1, RUBCNL, FARP1, NT5DC2, PLPP4, CCN4, FUT8, MYO5A, MLLT11, COL1A2, COL24A1, ADAMTSL2, BAIAP2L1, ARL4C, GOLIM4, PKD2, WEE1, FCER1A, PANX1, WIPF1, SLCO2A1, HOMER3, ELAPOR2, XXYLT1, CPXM1, ZSWIM4, TMEM45A, ATRN, CH25H, BMP2, NDFIP2, SDF2L1, SNCAIP, CADM1, LOX, MTUS1, CCDC28B, VSNL1, BAMBI, RGS4, ATP1B1, LRRC8E, GPR162, CD1C, BACH2, MACROH2A2, FIBIN, ITPRIP, ECM1, ARPC3, PLOD1, CA11, PLEKHO1, KCNS3, SCHIP1, DDOST, SPATS2L, GRAMD2B, MARCKSL1, CCL21, DPYSL3, LDLRAD4, TMEM231, CD276, FEM1B, LGI2, BHLHE40, ARMH4, TTYH3, LINGO2, SCG2, OSMR, KLF10, VWC2, HNRNPA3, HOXD1, FOXP1, MAPK6, FMNL3, SERTAD4, ARHGAP22, IFI16, TRIB2, COL13A1, ITGAV, PCOLCE, COMP, PDGFRL, MYCN, NPFFR2, SLC16A9, B3GALNT1, MFGE8, PLAU, PTPRD, SLC2A10, CLEC14A, SULF2, CRMP1, AEBP1, CDKN2D, DYRK3, TBC1D8B, SHB, ZNF469, HTRA1

Column: pone.0158101.s013.xlsx-table_S11-Table_S12_IPA_top_pathway_-_Wnt_signaling
Caption: cutoff of ≥1.4 were further investigated in the IPA core analysis (N = 4,062; S8–**S12**)  IPA top pathway—Wnt signalling.(XLSX)  Click here for additional data file
Genes (60): GSK3B, ACVR1, LRP1, BCL9, KREMEN1, SFRP1, PPP2R5A, APPL2, LRP5, CDH2, CDH1, SOX9, WNT2, MYC, SOX15, ACVR1B, DKK1, GJA1, FZD9, MMP7, SOX8, SMO, FZD7, TLE3, PPP2R1B, CDH5, CDH3, LEF1, PPP2CA, CSNK1G3, TCF7L1, GNAQ, TLE4, PPP2R3A, PTPA, WNT5B, FZD4, TCF4, WNT11, MARK2, PPP2R2B, SOX17, AXIN2, FZD2, SOX18, TGFB2, CD44, TLE1, FZD8, SOX4, MAP3K7, SOX7, DKK3, TGFB3, SFRP4, TCF7L2, FZD1, TCF3, CTNNB1, SFRP2
